Paper: PMC11876172
Gene lists read by software from the paper's tables and supplementary files (Rummagene). Names were converted to human gene symbols, whatever the organism studied; row order is not kept.

Column: fimmu-16-1516068.nxml-Table_1-Gene
Genes (10): CARD11, STAT6, SPINK5, IL6R, PGM3, STAT3, ERBIN, IL6ST, DOCK8, ZNF341
